Paper: PMC5869719
Source: Rummagene, which extracts columns of genes from supplementary tables. Genes are given as human symbols even where the study used another organism, and not in the table's order.

Column: v1.xml-Table_2-Gene
Genes (8): FBP1, APOE, ATP5PB, ITGA8, TOMM40, LRP6, APOC1, B3GALT2

Column: v1.xml-Table_2-Single-Markerp_Value
Genes (10): LPAR3, NCEH1, DAPK2, CNTNAP5, ARHGAP28, DLG2, DBX1, ATP5PB, S100B, SGIP1
